Paper: PMC4130483
Gene lists read by software from the paper's tables and supplementary files (Rummagene). Names were converted to human gene symbols, whatever the organism studied; row order is not kept.

Column: v1.xml-Table_1-Kinase
Genes (10): FYN, KIT, PDGFRB, EPHB2, LYN, PDGFRA, BTK, SRC, ABL1, HCK
